Paper: PMC7067725
Gene lists read by software from the paper's tables and supplementary files (Rummagene). Names were converted to human gene symbols, whatever the organism studied; row order is not kept.

Column: 11926_2020_886_MOESM1_ESM.xlsx-Supplemental_Table_1A-Unnamed_1
Caption: (XLSX 7073 kb)
Genes (105): ADRA1B, AIM2, ANXA6, B3GNT2, BRAP, CAMK2G, CARD14, CARD6, CARM1, CASR, CAVIN1, CD27, CDKAL1, CFL1, CHUK, COG6, CSF2, DENND1B, ELMO1, ERAP1, ETS1, EXOC2, FASLG, FBXL19, FIBP, FOSL1, FUBP1, FUT2, GJB2, HLA-A, HLA-B, HLA-C, HLA-DRA, HSD3B7, IFIH1, IFNGR2, IFNLR1, IKBKE, IKZF3, IL12B, IL13, IL23A, IL23R, IL31, IL33R, IL4, IRF4, KCNH7, KLF4, KLRC4, KLRK1, LAG3, LCE3A, LCE3B, LCE3C, LCE3D, LNPEP, LRRC7, MAPKAPK5, MBD2, MTHFR, NFKB1, NFKBIA, NFKBIZ, NOS2, NPPA, P4HA2, PLCL2, POLI, PRDX5, PSMA6, PTEN, PTPN2, PTPN22, PTTG1, REL, RIGI, RNF114, RPS6KA4, RUNX1, RUNX3, SERPINB8, SNAI1, SOCS1, SON, STARD6, STAT2, STAT3, STAT5A, STAT5B, SYNE2, TAGAP, TMC6, TNFAIP3, TNFRSF9, TNFSF15, TNIP1, TP63, TRAF3IP2, TRIM47, TYK2, UBE2L3, ZFYVE16, ZMIZ1, ZNF143

Column: 11926_2020_886_MOESM1_ESM.xlsx-Supplemental_Table_3-Gene_Symbol
Caption: (XLSX 7073 kb)
Genes (69): ADRA1B, AIM2, CAMK2G, CARD14, CARD6, CARM1, CASR, CD27, CFL1, CHUK, CSF2, ELMO1, ERAP1, ETS1, FASLG, FBXL19, FOSL1, HLA-A, HLA-B, HLA-C, HLA-DRA, IFIH1, IFNGR2, IFNLR1, IKBKE, IKZF3, IL12B, IL13, IL23A, IL23R, IL31, IL33R, IL4, IRF4, KLF4, KLRK1, LAG3, LNPEP, MAPKAPK5, NFKB1, NFKBIA, NFKBIZ, NOS2, NPPA, PLCL2, PSMA6, PTEN, PTPN2, PTPN22, PTTG1, REL, RIGI, RNF114, RPS6KA4, RUNX1, RUNX3, SNAI1, SOCS1, STAT2, STAT3, STAT5A, STAT5B, TNFAIP3, TNFRSF9, TNFSF15, TRAF3IP2, TYK2, UBE2L3, ZFYVE16

Column: 11926_2020_886_MOESM1_ESM.xlsx-Supplemental_Table_4-Annotation_of_genes_with_pathways_key-words_and_class; 11926_2020_886_MOESM1_ESM.xlsx-Supplemental_Table_4-Annotation_of_genes_with_pathways_and_classes
Caption: (XLSX 7073 kb)
Genes (76): ADRA1B, AIM2, B3GNT2, BRAP, CAMK2G, CARD6, CARM1, CASR, CAVIN1, CDKAL1, CFL1, CHUK, COG6, CSF2, ELMO1, ETS1, EXOC2, FASLG, FBXL19, FOSL1, FUBP1, FUT2, GJB2, HLA-A, HLA-B, HLA-C, HLA-DRA, IFIH1, IFNGR2, IFNLR1, IKBKE, IL12B, IL13, IL23A, IL23R, IL31, IL33R, IL4, IRF4, KLF4, LNPEP, LRRC7, MAPKAPK5, MBD2, NFKB1, NFKBIA, NFKBIZ, NOS2, NPPA, PLCL2, POLI, PSMA6, PTEN, PTPN2, PTPN22, PTTG1, REL, RIGI, RNF114, RPS6KA4, RUNX1, RUNX3, SNAI1, SOCS1, STAT2, STAT3, STAT5A, STAT5B, TNFAIP3, TNFSF15, TNIP1, TP63, TRAF3IP2, TYK2, UBE2L3, ZFYVE16
